Gene lists read by software from the paper's tables and supplementary files (Rummagene). Names were converted to human gene symbols, whatever the organism studied; row order is not kept.

Genes (7): LILRB3, HLA-B, MAML2, MAP3K4, PDE4DIP, SRP9, EZR
Column: lqaf069.nxml-Table_1-A

Paper: PMC12117399
